Paper: PMC13137026
Gene lists read by software from the paper's tables and supplementary files (Rummagene). Names were converted to human gene symbols, whatever the organism studied; row order is not kept.

Column: mmc10.xlsx-Sheet1-Unnamed_1
Genes (893): LOXL2, SPINK6, TECR, CTNND1, ACTA2, COX7C, PPP1R15A, SUMO3, CCN1, UCP2, NDUFS4, ACTB, GLUL, MMP9, RAB10, GBP6, SPRR2D, ARPC1B, RRM2, FBLN1, ISG15, TIMM8B, H6PD, SPRR2F, IGF1R, APRT, MGST1, POF1B, CSAG1, CTHRC1, SPRR3, CDC42EP5, SPARC, ARPC4, VCL, MLEC, DMKN, SULT2B1, C19orf33, NUAK1, VCAM1, CCL2, CYBA, PDIA3, AGRN, SAP18, BGN, CXCL5, COX6C, ZG16B, TMEM51, SLC6A8, ISY1, NPTN, ID1, MTCH1, HIGD2A, DSG1, CLSTN1, PDE8A, ATP2C1, ANXA1, A2ML1, BNIP3, LUM, MAL, SLC16A10, ARLN, DAG1, SELENOP, H1-10, P4HB, HES1, NPM1, PKP1, KRT78, VEGFA, IL1RAP, FSTL1, FKBP5, MOB1A, MAFF, GPNMB, PXN, UBE2L6, JPT1, CLDN4, CRIP2, NUP210, CLEC2B, CSTA, GLG1, MT2A, SLIRP, CLCA2, FAU, SERP1, CP, ARL4A, OAS2, TAGLN, PTTG1, RNF168, HSP90B1, PHLDA1, B3GNT8, ADGRG1, THBS1, CXXC5, SELENBP1, MYL9, FGFBP1, DPYSL3, HLA-DPA1, ADM, MMP13, HEBP2, TIMP2, MAL2, EDN2, SLC2A4RG, HSPA1A, EPB41L1, GNG5, CA9, KRT15, MUC20, CCNL1, HEPHL1, TPT1, ARPC3, KRT17, CDH1, IGFBP7, ACTG2, TSTD1, COL3A1, DST, EIF3M, PTGFRN, COL1A2, FOSL1, LRP1, GNA15, NIBAN2, LAMC2, CKAP4, FABP5, LAMB2, TGM1, TMBIM6, APOBEC3A, TMT1A, SFRP2, KLK6, U2SURP, INHBA, CYCS, KLK11, FTL, SERPINB3, WWTR1, HILPDA, SLC16A1, ATP5F1E, SGK1, PLSCR1, LAD1, FMO1, F3, RAB25, COPS9, RHCG, NNT, RNF7, FAM3C, SNRPD2, DSTN, KLK10, GPR15LG, HSBP1, LRRFIP1, HSPA1B, PBXIP1, LCN2, NDUFB9, IVL, IER3, LGALS3, AKR1C2, CLIC3, MFGE8, UBA52, MT1G, CTNNA1, FZD6, EIF4EBP1, TPST2, ARL4D, TRIB2, RAI14, WASHC1, MMP2, SERPINB2, MT1X, PGM2, ARL6IP1, TRIO, VIM, MMP7, CTSF, NDUFB3, S100A7A, FBLN2, BMAL2, CRAT, SARAF, S100A9, PPP4R1, KLF6, PIK3R1, PKD1, RBIS, CD63, PDIA4, THOC3, CLU, CD74, VMO1, TNC, LMO7, ITGA2, AREG, LSM7, HMCES, DYNLT3, PLOD2, TRIM29, GRHL1, RRAD, TUSC3, CLIC6, NDUFA6, HIPK2, CAST, SLC4A11, IL18, ACKR3, RNF152, MXD1, A2M, EPPK1, SDC4, WFDC2, CCDC80, TXN, PFDN2, TPM1, ACTN1, ARFRP1, TM7SF3, SSR4, FMO3, PLAC8, UPK1B, DEFB1, DDOST, LITAF, ZNF185, SLC41A3, UPP1, HNRNPC, DSE, RSRC1, SPRR2A, PSMB8, S100A14, RBP1, SLURP2, SERPINB1, NDUFB11, NDUFA1, SPP1, NDUFAF2, DSC2, TMEM171, CAVIN1, MUC21, IFI44, ATP5MF, KRT10, ABCA1, OS9, CYSRT1, SREK1IP1, CLTB, CRYM, CCDC88B, CTSH, LYPD3, XRCC5, SLC40A1, ETV6, SELENOK, KRT13, UGT2A1, EIF3K, VAPA, S100A2, IFI6, PARK7, NDUFA13, TAPBP, SLC2A1, CD47, ITGB1, ARPIN, PPIF, TMED2, FEM1B, MZT2A, SERPINA3, KRT16, HLA-C, PRDX2, S100A4, DUSP7, SERPINB4, RNASEK, TXNIP, ATP1B3, ACTG1, PLTP, MAGEA3, WNT4, PIK3IP1, SERF2, KLF4, ABCG1, ASAH1, LYPD5, ELOC, DGCR2, DBI, CLDN1, COX5B, SRRM2, AQP3, TMEM45B, PHGDH, HINT1, SMS, YWHAE, EGLN3, TMC5, FN1, HADH, TBCA, TUBB2A, IFITM3, GATM, PHLDA2, CALU, PTGS2, PRSS3, EGR1, ATP5MC3, ANGPTL4, KRT1, DHRS1, UQCR11, TMED10, CSRP2, SLC25A5, CYP24A1, SERPINH1, HEXA, LGALS1, SRF, AP2M1, PRNP, MALL, NOP10, WASF2, TMPRSS11D, TGOLN2, TXNDC17, COL5A2, CMTM6, CLCA4, DEFB4A, UQCRB, EPS8, RACK1, PDCD5, UBL5, ALPL, ID3, VOPP1, TPRA1, AKR1C3, TUBB4B, NUPR1, ZFP36, JCHAIN, SCNN1G, KLK5, HOPX, STK38L, LDHA, ITGB5, ATP5IF1, C19orf53, MAOA, SGPP2, TMPRSS11A, KCNK1, IMPA2, OVOL1, ARPC5, TPM2, S100A10, TMA7, ARFGAP1, GJB6, ACTR2, ITGAV, RRBP1, PDIA6, NTHL1, FAM110C, LSR, CD24, GRHL3, NHP2, H3-3B, PPP1CB, ARPC2, RHOT2, IL36RN, TIMP3, FCGBP, FAM162A, PTPRA, HDAC7, GUK1, MMP15, GSTM3, CTSB, HK2, PALLD, ATP5ME, CRYAB, MT1E, PRDM1, SPINT1, C1R, RDH10, IGFBP5, BHLHE40, CXCL14, APOL1, KLF5, COX6A1, CDC42EP3, UQCRQ, FTH1, LRRC8A, NFKBIA, MMP14, KIAA1217, PPP1R12B, UQCC2, GTF2I, SELENOT, TOMM5, COX7A2, NME2, MYADM, SOWAHC, CRABP2, PDLIM7, JUP, SAA1, MYH9, CXCL10, NMB, PSMB9, KRT4, UBE2D2, PERP, SRP14, FLNA, MDK, RPN2, JUNB, C1S, PTHLH, UPK3BL1, PXDN, COL1A1, MSLN, SPINK5, PPL, CEBPG, LOXL1, LY6D, MICOS10, KRT19, TUBB6, CRNN, CFH, SDC1, MCM2, SCPEP1, CTNNBIP1, TGFBI, DDIT4, TMEM230, OAZ1, PTTG1IP, CLIC1, PPIA, CLDN3, SLC25A6, TSPO, HSPE1, GALNT2, EMP1, ANKRD37, BCAM, MXRA5, RASD1, GJA1, ATP5MK, PGGHG, LCE3D, PFN1, CDA, SACK1A, SERPINB5, EHF, USP31, FAM43A, RNF13, GSN, ZNF750, FNDC3B, PROM1, KLF3, APP, DSG3, SBSN, NME3, HLA-A, METRN, VMP1, MBNL1, S100A12, ITGB6, EIF4A1, OAT, TMEM40, SERTAD2, CD70, TUBA1C, SCEL, PIM3, MYL12B, NDUFA7, RSAD2, PSME2, NLRP7, LAMP1, KRT6C, PPIB, SERBP1, SMC4, CD9, GPX3, KRT6A, PTPRF, COL5A1, GPR87, VDAC1, PLS1, CCL20, NDUFV2, ZBTB7C, ATP1B1, MESD, DAZAP2, JAG1, AKR1B10, DAPL1, PITX1, MMP11, CD46, COX7B, UBALD2, PRELID1, ANTXR1, EPHA2, CSK, S100A11, RNASE1, STOM, VSIG10L, GPC3, UXT, EPS8L1, COPB2, LIMK2, SEMA3C, ADAM9, CTSD, NTS, IGFBP4, MPZL2, VCAN, MUC1, HSP90AA1, CPD, PDLIM5, CTSA, NDUFA11, TSC22D1, ATP6V0C, CDKN2A, COX6B1, SPRR2E, COL12A1, ANXA3, UBC, IRF2BP2, TM9SF2, COPG1, ARPC5L, SNRPD1, SPRR1A, LAMTOR1, CALD1, CEACAM1, NFE2L2, NAMPT, COX4I1, SLC26A4, ECE1, GABRP, SNU13, SSR3, MYLK, RHOA, S100A7, PLOD1, LAMA5, CEACAM5, ENO1, HLA-B, MSMO1, DSG2, COL6A3, SAA2, CHI3L2, NACA, TSPAN8, KLK12, KRTDAP, SUSD2, LPCAT3, P4HA1, GRN, IFFO2, CALR, MIF, CXCL1, CKB, HBEGF, OLFML2A, CTBP2, BNC1, ACTN4, OSMR, GRPEL2, DHCR24, AEBP1, CD151, WDR6, PMEPA1, ST6GAL1, S100A16, NDUFC1, ADAMTSL4, CLPTM1L, SLURP1, ADAM8, MTHFD2, FSCN1, OAS1, TNFAIP3, CDKN1A, H1-2, MORF4L1, LAMB3, TP63, ATP5MG, TACSTD2, RUNX1, SERPINB13, C12orf75, SLC25A37, NR4A1, HSPG2, PTMS, RALY, GNAS, GCLM, FAM3B, IFI27, SPINK7, KRT6B, CSRP1, RPN1, CA2, MATN3, BZW1, SPRR1B, GNG4, RARRES2, EIF4A3, CCN2, CAMK2N1, NECTIN4, NFKBIZ, KRT8, KLK13, BLVRB, DYNLL1, GJB3, CENPB, CERS3, LPP, PNP, URB1, MAF, SURF4, RBX1, PSAP, PSME1, TMBIM1, PPP1R3C, CENPW, VTCN1, DUSP1, CFB, IL1RN, PIK3CB, GAS6, GPX2, PI3, MAPKAPK2, NREP, TMPRSS11B, CDH3, S100A6, LRRC8B, CFAP251, ATF4, CSTB, GJB2, PYGL, EEF1B2, KRT5, HCLS1, PRSS23, UQCRH, KLK8, TSPAN1, SNRPF, PTK7, CTSV, COTL1, CNFN, ATP5PD, SHISA5, PLP2, TMEM123, RBM3, ZBTB38, ERBB2, LTF, NDRG1, TRAM1, LGALS7, NDUFB4, PLXNA1, S100A8, SELENOM, RHOD, CASP14, COL7A1, ERGIC3, ERO1A, SMIM22, MELTF, MPV17L, ASS1, COXFA4L2, FKBP1A, MZT2B, STMN1, GSTP1, MYL6, SEC61A1, APOE, VDAC2, ECM1, SQSTM1, DUOX2, LGALS7B, CHI3L1, S100P, FOS, TPM4, SH3BGRL3, CRIP1, METRNL, SPRR2B, MMP12, CREB3L2, NDUFB1, COL4A5, NDUFA12, HACD2, COXFA4, TMPRSS11E, PKP3, MBD2, EIF1, PROM2, MFSD1, AZGP1, IGFBP3, NOS2, TCN2, HSPA5, PDXK, PKM, KRT14, OASL, CHMP1B, SPINT2, POLR2I, PTN, BMP1, TUBA4A, RCN2, SULF2, FAM25A, SORD, MKNK2, CALML3, PDZK1IP1, CD83, CXCL6, RBM38, ABHD17C, COXFA4L3, PET100, APMAP, CRCT1, NCCRP1, WEE1, DSP, IGFL1, PTK2B, FGFR3, HNRNPAB, SULF1, DUOXA2, NSA2, KLK7, BLCAP, ABCC1, BBLN, EDF1, ENSA, PIGT, CEL, ATP5MC2, TIMM13, PRSS27, BTF3

Column: mmc10.xlsx-Sheet2-Unnamed_1
Genes (1066): CAPNS1, COX5A, AKR1A1, PLD1, IDH2, GMDS, PPP1R12B, TAGLN2, PCSK7, MT-CO3, IFITM1, GABRP, NCCRP1, TMPRSS11D, TSPAN1, WFDC2, BMPR2, TMA7, GOLM1, NCOA7, KRT17, IFI44, HLA-B, SDC1, SQOR, AGR2, KLK11, EIF4G3, TNFSF10, FOXO1, FCHSD2, SLC35F6, TMEM154, HADHA, BGN, PSAP, NRBP1, LTBP4, SPATS2L, CLDN7, TFRC, PLAAT4, NFE2L2, HS3ST4, TRIM29, ARPP19, MT1X, EZR, CUX1, EEF1A1, ETFA, VEGFA, RHCG, YWHAB, CXCL17, ARID1B, CDC42SE2, MT-ATP6, IMPA2, LAMC2, NIPAL2, GATAD2B, GDI2, ACAT2, NPTN, LITAF, RAP2B, RPL35A, CCN2, RPS3A, CEBPD, HECTD1, SPINK5, HES1, CA12, SPON2, GLUL, HLA-DRB5, SDC4, LCN2, HNRNPDL, ISG15, NDUFV1, JMJD7-PLA2G4B, PRKCE, TXNIP, ASH1L, NDRG4, MAP3K5, SPRR3, NPAS2, OAZ1, DSG2, NECTIN2, SMIM26, PPL, KRT6C, HNRNPC, TSPAN14, HMGB2, KRT18, EXOC4, RCN2, AKR1C2, ABCA12, CDC42BPA, TRIP6, MYO1D, SLC25A5, NCK2, CNFN, C1QBP, PPP1R2, LAMP2, VOPP1, GRHL1, PARVA, TNFAIP2, SERPING1, CCND1, CLCN3, ATXN1, SACK1B, KRT6A, UBE2K, GATC, INSIG1, CKAP4, CRIP1, NDUFA1, CTSD, SCNN1A, ROMO1, SULF2, NDUFC1, MARCKSL1, NDUFB5, PLP2, RPS21, MSI2, RBM5, CIAO2B, ARLN, PDLIM1, SH3KBP1, LAMTOR2, MT-ND3, RAB24, IFI6, HLA-DQB1, CRNN, SSR3, COXFA4L3, ZNHIT1, ADAR, CERS3, NEURL1B, CARHSP1, EPAS1, HELZ, PFN2, NLRC5, WWOX, XAF1, PAN3, SERINC2, HSPE1, TAOK3, PHC2, COX7B, FGFBP1, ZNF141, RPS19, ATXN2, COMMD4, CSNK1A1, LHPP, KRT16, SMYD3, IGFBP3, PGD, SPPL3, SGK1, MTHFD1L, RPL4, TTLL12, BST2, NDUFB9, IVL, NECTIN4, S100A12, ANXA11, RHOV, APOBEC3C, TALDO1, TRAM1, EIF2A, RPL7, ATP5MJ, AKR1B10, RPS6KB1, RNF11, SFN, ZCCHC7, MYL12A, DUOX2, ANXA2, RABAC1, COL1A2, ZYG11B, PABPC1, LGALS3BP, DDIT4, ATP1B1, SCD, CCNI, UPP1, GABRE, DTX3L, FOXN3, USP34, SELENOW, DNAJB11, RBPMS, STAT2, GPNMB, MROH2A, COX5B, GPX4, AK2, NUP93, CHMP3, COL6A3, SEPTIN9, TNS1, MAFB, LOX, P2RY1, BBX, BICD2, ATP11B, LIPA, KLC1, LYPD3, PTK2, PRDX2, SMCO4, RPS4X, PPA1, NTS, RPL36A, GJB6, FABP4, TOM1L2, VPS13B, MRPL47, FKBP4, UQCRQ, ZNF750, SGPP2, TPD52, STMN1, CSTB, SEMA4B, PKP1, KRT1, SPTBN1, RMND5B, RPS24, MACF1, TGM3, ROBO1, TYROBP, COL7A1, EML4, GABARAPL2, GSTK1, APOC1, N4BP2L2, MRPS22, IGSF3, ENO1, DPYD, SBSN, TLE3, SPINT1, EVL, PPP1R21, ERP29, MKNK1, CISD1, VAMP8, CD44, ELOB, MYL9, MFN1, TFDP1, EPHA2, DDX60, FABP5, ANK3, TXNRD1, ALCAM, GOLPH3, NOL7, RPL34, POLE4, KRT14, LARGE1, ADH7, TNRC18, DBI, GRN, ARHGAP26, NFIA, DNM2, TMEM205, ECT2, SERTAD2, PACS1, TPRG1, TRIM56, TBL1XR1, CTSB, MROH1, PPP1R15A, ZFHX3, NCOA3, RPL3, LAPTM5, SSBP2, GLTP, DSTN, SMOC1, BCAP31, FPGS, EMP1, MT-CYB, MYH14, SLC35F1, AP2B1, CYSRT1, CLTB, UBE3A, RPL37, TMTC2, ESYT2, MCM4, SGMS1, VAMP5, SRD5A1, MUC4, IFFO2, SERF2, RPL39, MRPL3, LYZ, SAMHD1, CYP51A1, PCNP, ALDH3B2, PROM2, GNAI2, BCOR, COL1A1, SPRR2E, GPR87, CAPRIN1, SRPK2, DIAPH2, MECOM, ANKRD10, MPZL2, RPL18, HK2, TFDP2, RPL28, NF1, MAPK10, HOOK3, TMOD3, S100A7, TCIRG1, CACNA2D3, MAPK6, LPP, CYRIB, IL1RN, PPP1CB, BCL11A, LY6K, SELENOM, PIN4, MYOF, PRMT2, DSP, MAP3K13, RPS11, HTRA1, LYNX1-SLURP2, ITGA6, A4GALT, EPN2, EPSTI1, PDE4D, IGLL5, MAF1, KLF4, MCL1, SNRNP70, TPST1, GRHL3, OPTN, SERPINB3, ASAP1, AAK1, ITGB4, DNASE2, IFI35, GBP6, SNU13, RPL23A, FTL, MMP2, CAV2, CMPK1, PKM, NDUFAF6, TNRC6B, ODC1, RPL31, TM4SF1, IFI44L, RPS20, PMEPA1, DNAJA4, RAB3GAP1, NECTIN1, VIM, PDZK1IP1, JCHAIN, BIRC3, COLEC11, S100A6, EIF4A2, ATP1A1, TSC22D3, GJB2, ZFTRAF1, FAU, CPA6, P4HB, SHISA5, KRT13, RAB11A, CLCA2, TRIM44, SLC30A9, ATP5ME, RAD51B, NDUFAB1, ANTXR1, TIMP1, SELENOS, NIPBL, CCNL1, HLA-DPB1, MEIS1, LAMB3, NOP10, NCOR1, TMEM258, SULT2B1, ZBTB20, TPI1, KLK8, GRINA, EMP2, PBX1, STX3, MAP4, NR6A1, LRRC8A, CALML3, MDGA2, PARP10, SMC6, ABHD17C, JUP, LAPTM4B, KCNJ15, AGBL5, HIP1, TNS3, TUBB4B, MRPS34, S100A8, KRT5, EIF3J, CDKN2A, ABLIM1, PHC3, HLA-DQA1, RAI1, PFDN5, ATG7, SUB1, NIBAN2, GSTM3, GCHFR, KRT19, DOCK9, DSC3, STOM, FGFR3, TMEM106C, PIM1, ATAD2, KRT10, SLC1A5, ALDH3A2, INSR, IDO1, CDH13, CEACAM6, CTSS, IL20RB, RPL30, ADGRE5, PGK1, SPRR1B, SRGN, PITX1, RPS6KA5, SYCP2, RAB11FIP1, GSN, RBPJ, APOE, SPRR2D, SELENOT, EFEMP1, HLA-A, SERPINB1, PARD3, FNBP1, LUM, NBL1, HSPA1B, ATP13A4, LGALS9, PDCD10, ELOVL1, ECE1, CDH3, CALML5, S100A16, PATJ, IFIT1, NPC2, PPIF, AOPEP, CBLB, TMSB10, NHS, NUCB1, IGFBP5, RPS7, SLCO3A1, RPS10, CHCHD3, CD74, MIB1, APH1A, MMP10, APRT, MYO10, PI3, PXN, CSTF3, SMC4, FSTL1, CDKN2B, TST, MVD, GCLM, IGFBP4, PRXL2A, RPL13A, TMEM40, APOBEC3A, GAPDH, DNAJC19, RAPGEF4, IDI1, SCNN1B, GCLC, ZBTB35, PKP3, CD63, SQLE, HES4, WHRN, UBL5, ARID4B, NTRK2, COL5A2, EYA2, TSC22D1, LRMDA, AQP3, PDGFRB, STAT1, IRF1, TMSB4X, TRAPPC9, PUM2, CRABP2, ANXA4, LGALS7, IQGAP1, PSMB6, CLDND1, RPL36, GPX1, C9orf78, MRTFA, DUOX1, SDCBP2, MDK, VDAC2, TARS1, GLO1, NAA20, PERP, PTDSS1, PLS3, ACAP2, BAZ1A, GJA1, ELF3, IGFBP7, ABCC5, FNDC3B, SARAF, MGMT, PKP4, MAP4K4, CHP1, UXS1, EFHD2, GPHN, KLHDC8A, RPS19BP1, PIM3, COXFA4L2, EBP, PSMD2, SLBP, TKT, TRMT112, SACK1A, SPRR1A, VCAN, B4GALT1, UBE2L6, RPN1, SLC26A3, CXCL14, ECHS1, CCM2, FOSL2, AGAP1, CNOT11, S100A2, C1QB, ASS1, CRYAB, MORF4L1, LDLRAD4, RERE, OAT, MRPL33, KYNU, APP, SNX17, EMC7, SVIL, SNX22, MMACHC, NCBP2AS2, NEGR1, SNX6, MORF4L2, KDELR1, RAB2A, BRI3, DAPL1, CCND3, A2ML1, NUMB, GMPS, SCEL, CAMK1D, SDCBP, VSNL1, DSG3, IAH1, WNT5A, KRTDAP, CD24, C12orf57, BCAS3, OST4, ADGRL2, NTN1, ETV6, SAT1, COX4I1, JMJD1C, CD151, ANXA1, FBXO34, SAMD12, AUP1, BPIFB1, ANKRD30B, CD82, AUTS2, RPS15A, AKAP10, WDR70, AK3, LDLRAD2, FAR1, CD59, JPT1, EIF4G1, ITPKC, PTMA, PDXK, GSTA4, HMGCR, RPL22L1, C1R, CAMKMT, SPECC1, PARP9, MGP, MMP1, NDUFS5, DGKH, SREBF2, ZNF185, RSL24D1, KRT6B, MYO9B, UQCRH, ATP5PF, UBE2H, ATP5PO, PLEC, UQCR10, PLAU, CYCS, NCOR2, RGS1, PLXNA2, MMP14, RRM1, HOPX, TULP4, ACTN1, NFIC, EIF3B, EVPL, FN1, CD47, SEC62, XRCC6, UQCRHL, CLDN1, DNAAF9, ST13, TM7SF2, AGL, RIPOR2, RDH10, NDEL1, SH3PXD2A, CXCL10, RNASET2, DOCK1, SERPINB5, CTSA, GNB1, MT-CO2, NGLY1, LY6D, SPP1, CITED4, ST3GAL1, AKR1C1, CTBP2, MXD1, KIAA1217, RBMS1, F3, SP100, MAPK13, MRPL51, NSMCE2, SPRR2A, PLD3, TNK2, ATP6AP2, PSME4, KANSL1L, TUBB2A, AEBP1, SLC9A9, ATRAID, CHST11, TCF4, SLC2A1, ADH5, SDK1, KRT7, HS6ST1, IGF2BP2, MSMB, PGRMC1, EIF3M, UBE2I, IL36G, DSC2, WARS1, ARHGDIB, IFITM2, FOS, SYMPK, ERO1A, RCN1, KPNA4, MUC1, C1S, NANS, MT-ND2, UBB, SERPINB11, SIPA1L3, SOX2, TRIO, RAB31, OAS2, TIMP2, ACTL6A, JAG1, CCL20, GPN1, MXD3, DMKN, TAGLN, HMGN3, PTTG1, EPHX3, MX2, HLA-C, S100A9, BTG3, MTDH, RPL8, STK3, PARP14, RPLP1, GBP1, ZFP36L1, DERL1, RBM6, RPS6, MX1, MAP4K3, EIF2AK2, CALD1, MRPS11, NOTCH1, USP22, KRTCAP2, RHOC, AGRN, RBP1, H2AJ, GPR15LG, PREB, NUDT21, PCYT1A, EEF1G, PCDH7, CLTA, S100A13, FDPS, BAP1, EVA1C, AMBRA1, UQCRB, SPIDR, TXNDC17, ARHGEF3, IFI16, TMEM123, LAD1, CST3, IL32, SERPINB13, SLC22A23, COL12A1, SMIM22, ITGA3, BID, CX3CL1, HLA-DRB1, SH3RF2, SEC61G, SMARCD2, BRD4, NDUFB10, PSMB4, MTSS1, FYTTD1, ARL15, KRT15, DYNC1H1, C1QA, ABCA13, CENPW, NOP53, H2AZ1, ZMYM2, SSH2, SIAH2, PTGES3, PCLAF, CYB5A, RAI14, CTNNBIP1, RPS27A, KDM6A, DHRS3, CEACAM5, DSG1, CERS6, ASAH1, COPB2, CNTNAP2, HIF1A, ENSA, RPS5, IFITM3, KLK10, EXT1, CSTA, SRGAP1, GPRC5A, MT-ND4L, SERPINB4, SLURP1, VMP1, LAMA5, RHOA, S100P, ISLR, KAZN, ITGB6, APOL6, KRT8, TMEM160, RUNX1, PTPRJ, LYN, NAA38, SRP14, NCOA1, SULF1, SERP1, FOXP1, VCL, RPL10A, PLAC8, YIF1B, IFIT3, SIPA1L1, FKBP5, TYMP, SDR16C5, MAL, SMCHD1, NUCKS1, RHOD, CIRBP, CD9, PRKCI, PARP12, MFSD1, MDM2, H1-2, NMI, RBX1, PPIA, EHBP1, DUT, AKR1C3, ARL6IP5, CDC42EP4, ARFGEF1, B3GNT5, ATL2, PEDS1, GNAQ, TTC22, HSPB8, SOS1, TSPO, SPINT2, DYNLT3, TACC1, MT-ND1, PPM1G, RACK1, RNF7, CD81, SERPINB6, SCAMP2, RABGAP1L, FEM1B, BEST1, DYNLL1, VTI1A, DCUN1D1, TTC7B, EMC4, TCEANC2, EEF2, TRPM4, BTN3A2, ARPC1B, MT-CO1, NOTCH3, DPP7, MSMO1, NOSIP, HSBP1, DNAJB1, IMMP2L, UBC, SPARC, CSRP2, DTNB, KLK13, MVP, ACTB, UNC93B1, ZNF770, AHNAK, APOL1, CFH, GTF2A2
